Paper: PMC10616163
Source: Rummagene, which extracts columns of genes from supplementary tables. Genes are given as human symbols even where the study used another organism, and not in the table's order.

Column: 41598_2023_46107_MOESM1_ESM.xlsx-table_S1_CRs_and_Immune_Genes-Table_S1_870_chromatin_regulators_and_1040_immune_genes
Caption: research22. The lists of immune-related genes were downloaded from the InnateDB (https://www.innatedb.com/) and totaling **1**  Supplementary Tables
Genes (865): A1CF, ABRAXAS1, ABRAXAS2, ACTB, ACTL6A, ACTL6B, ACTR2, ACTR3, ACTR3B, ACTR5, ACTR6, ACTR8, ADNP, AEBP2, AHCTF1, AICDA, AIRE, AKAP1, ALKBH1, ALKBH3, ANP32A, ANP32B, ANP32E, APBB1, APEX1, APOBEC1, APOBEC2, APOBEC3A, APOBEC3B, APOBEC3C, APOBEC3D, APOBEC3F, APOBEC3G, APOBEC3H, ARID1A, ARID1B, ARID2, ARID3A, ARID3B, ARID3C, ARID4A, ARID4B, ARID5A, ARID5B, ARRB1, ASCL1, ASCL2, ASF1A, ASF1B, ASH1L, ASH2L, ASXL1, ASXL2, ASXL3, ATAD2, ATAD2B, ATF2, ATF7IP, ATM, ATN1, ATR, ATRX, ATXN7, ATXN7L3, AURKA, AURKB, AURKC, BABAM1, BABAM2, BACC1, BAG6, BAHD1, BANF1, BANF2, BANP, BAP1, BARD1, BAZ1A, BAZ1B, BAZ2A, BAZ2B, BBX, BCL10, BCOR, BCORL1, BMAL1, BMI1, BOD1, BPTF, BRCA1, BRCA2, BRCC3, BRD1, BRD2, BRD3, BRD4, BRD7, BRD8, BRD9, BRDT, BRMS1, BRMS1L, BRPF1, BRPF3, BRWD1, BRWD3, BTAF1, BUB1, CARM1, CBX1, CBX2, CBX3, CBX4, CBX5, CBX6, CBX7, CBX8, CDC6, CDC73, CDK1, CDK17, CDK2, CDK3, CDK5, CDK7, CDK9, CDY1, CDY2A, CDYL, CDYL2, CECR2, CENPC, CHAF1A, CHAF1B, CHD1, CHD1L, CHD2, CHD3, CHD4, CHD5, CHD6, CHD7, CHD8, CHD9, CHEK1, CHMP1A, CHMP1B, CHRAC1, CHTOP, CHUK, CIC, CIRSR, CIT, CLNS1A, CLOCK, CRB2, CREBBP, CSNK2A1, CTBP1, CTBP2, CTCF, CTCFL, CTR9, CUL1, CUL2, CUL3, CUL4A, CUL4B, CUL5, CXXC1, DAPK3, DAXX, DBF4, DBF4B, DDB1, DDB2, DDX21, DDX50, DEK, DHX30, DIDO1, DMAP1, DNAJC1, DNAJC2, DND1, DNMT1, DNMT3A, DNMT3B, DNMT3L, DNTT, DNTTIP2, DOT1L, DPF1, DPF2, DPF3, DPPA3, DPY30, DR1, DTX3L, DUSP1, DZIP3, E2F6, EED, EHMT1, EHMT2, EID1, EID2, EID2B, ELP1, ELP2, ELP3, ELP4, ELP5, ELP6, EMSY, ENY2, EP300, EP400, EPC1, EPC2, ERBB4, ERCC6, ERCC6L, ERCC6L2, EXOSC1, EXOSC2, EXOSC3, EXOSC4, EXOSC5, EXOSC6, EXOSC7, EXOSC8, EXOSC9, EYA1, EYA2, EYA3, EYA4, EZH1, EZH2, FBL, FBRS, FBRSL1, FBXL19, FMR1, FOXA1, FOXO1, FOXP1, FOXP2, FOXP3, FOXP4, FTO, FXR1, FXR2, GABRG1, GADD45A, GADD45B, GADD45G, GATAD1, GATAD2A, GATAD2B, GFI1, GFI1B, GLYATL1, GLYR1, GSE1, GTF2I, GTF3C1, GTF3C4, HASPIN, HAT1, HBP1, HCFC1, HCFC2, HDAC1, HDAC10, HDAC11, HDAC2, HDAC3, HDAC4, HDAC5, HDAC6, HDAC7, HDAC8, HDAC9, HDGF, HELLS, HIF1AN, HINFP, HIRA, HIRIP3, HJURP, HLCS, HLTF, HMG20A, HMG20B, HMGA1, HMGA2, HMGB1, HMGB2, HMGB3, HMGN1, HMGN2, HMGN3, HMGN4, HMGN5, HNF1A, HNRNPA1, HP1BP3, HR, HSPA1A, HUWE1, IDH1, IDH2, IFIT3, IGFBP7, IKZF1, IKZF3, ING1, ING2, ING3, ING4, ING5, INO80, INO80B, INO80C, INO80D, INO80E, JADE1, JADE2, JADE3, JAK2, JARID2, JDP2, JMJD1C, JMJD4, JMJD6, JMJD7, JMJD8, JPT1, KANSL1, KANSL2, KANSL3, KAT2A, KAT2B, KAT5, KAT6A, KAT6B, KAT7, KAT8, KDM1A, KDM1B, KDM2A, KDM2B, KDM3A, KDM3B, KDM4A, KDM4B, KDM4C, KDM4D, KDM4E, KDM5A, KDM5B, KDM5C, KDM5D, KDM6A, KDM6B, KDM7A, KDM8, KEAP1, KMT2A, KMT2B, KMT2C, KMT2D, KMT2E, KMT5A, KMT5B, KMT5C, L3MBTL1, L3MBTL2, L3MBTL3, L3MBTL4, LAS1L, LBR, LEO1, LMNA, LMNB1, LMNB2, LRWD1, MAP3K7, MAPKAPK3, MASTL, MAX, MAZ, MBD1, MBD2, MBD3, MBD4, MBD5, MBD6, MBIP, MBTD1, MCRS1, MDC1, MDM2, MDM4, MEAF6, MECOM, MECP2, MEN1, MGA, MGMT, MIER1, MIER2, MIER3, MIS18BP1, MLLT1, MLLT10, MLLT3, MLLT6, MOCS1, MORF4L1, MORF4L2, MOV10, MPHOSPH8, MRGBP, MSH6, MSL1, MSL2, MSL3, MST1, MTA1, MTA2, MTA3, MTF2, MYBBP1A, MYO1C, MYSM1, NAA60, NAP1L1, NAP1L2, NAP1L3, NAP1L4, NAP1L5, NASP, NAT10, NBN, NCOA1, NCOA2, NCOA3, NCOA4, NCOA5, NCOA6, NCOA7, NCOR1, NCOR2, NEK6, NEK9, NFRKB, NFYB, NFYC, NIPBL, NOC2L, NPAS2, NPM1, NPM2, NSD1, NSD2, NSD3, NSL1, NUCLEOLIN, OGA, OGT, ORC1, ORC2, PADI1, PADI2, PADI3, PADI4, PAF1, PAGR1, PAK2, PARG, PARP1, PARP2, PARP3, PARP4, PATZ1, PAXIP1, PBK, PBRM1, PCGF1, PCGF2, PCGF3, PCGF5, PCGF6, PCNA, PDP1, PDS5A, PDS5B, PELP1, PES1, PHC1, PHC2, PHC3, PHF1, PHF10, PHF12, PHF13, PHF14, PHF19, PHF2, PHF20, PHF20L1, PHF21A, PHF21B, PHF23, PHF3, PHF6, PHF7, PHF8, PHIP, PIWIL4, PKM, PKN1, POGZ, POLE3, PPARGC1A, PPM1G, PPP2CA, PPP4C, PPP4R2, PPP4R3A, PPP4R3B, PPP4R3C, PRC1, PRDM1, PRDM10, PRDM11, PRDM12, PRDM13, PRDM14, PRDM15, PRDM16, PRDM2, PRDM4, PRDM5, PRDM6, PRDM7, PRDM8, PRDM9, PRKAA1, PRKAA2, PRKAB1, PRKAB2, PRKAG1, PRKAG2, PRKAG3, PRKCA, PRKCB, PRKCD, PRKDC, PRMT1, PRMT2, PRMT3, PRMT5, PRMT6, PRMT7, PRMT8, PRMT9, PRPF31, PRR12, PRR14, PSIP1, PWWP2B, PYGO1, PYGO2, RAC3, RAD51, RAD54B, RAD54L, RAD54L2, RAG1, RAG2, RAI1, RARA, RB1, RBBP4, RBBP5, RBBP7, RBP1, RBX1, RCC1, RCOR1, RCOR2, RCOR3, REST, REV1, RING1, RIOX1, RIOX2, RIT1, RLIM, RMI1, RNF168, RNF17, RNF2, RNF20, RNF40, RNF8, RPS6KA3, RPS6KA4, RPS6KA5, RRP8, RSAD1, RSF1, RTF1, RUVBL1, RUVBL2, RYBP, SAFB, SAP130, SAP18, SAP25, SAP30, SAP30L, SATB1, SATB2, SCMH1, SCML1, SCML2, SCML4, SENP1, SENP3, SET, SETBP1, SETD1A, SETD1B, SETD2, SETD3, SETD4, SETD5, SETD6, SETD7, SETD9, SETDB1, SETDB2, SETMAR, SF3B1, SF3B3, SFMBT1, SFMBT2, SFPQ, SGF29, SHPRH, SIN3A, SIN3B, SIRT1, SIRT2, SIRT3, SIRT4, SIRT5, SIRT6, SIRT7, SKP1, SLF1, SMARCA1, SMARCA2, SMARCA4, SMARCA5, SMARCAD1, SMARCAL1, SMARCB1, SMARCC1, SMARCC2, SMARCD1, SMARCD2, SMARCD3, SMARCE1, SMC1A, SMCHD1, SMYD1, SMYD2, SMYD3, SMYD4, SMYD5, SNAI2, SND1, SP1, SP100, SP110, SP140, SPEN, SPOP, SRCAP, SRRM2, SRSF1, SRSF3, SS18L1, SS18L2, SSRP1, STK31, STK4, SUDS3, SUPT16H, SUPT3H, SUPT6H, SUPT7L, SUV39H1, SUV39H2, SUZ12, SYNCRIP, TADA1, TADA2A, TADA2B, TADA3, TAF1, TAF10, TAF12, TAF1L, TAF2, TAF3, TAF4, TAF5, TAF5L, TAF6, TAF6L, TAF7, TAF8, TAF9, TAF9B, TBL1XR1, TCF4, TDG, TDRD1, TDRD12, TDRD3, TDRD5, TDRD7, TDRD9, TDRKH, TERF1, TERF2, TET1, TET2, TET3, TEX10, TFDP1, TFF1, TFPT, TLE1, TLE2, TLE4, TLK1, TLK2, TNP1, TNP2, TONSL, TOP2A, TOP2B, TOPBP1, TOX, TOX2, TOX3, TOX4, TP53, TP53BP1, TRDMT1, TRIM16, TRIM24, TRIM27, TRIM28, TRIM33, TRRAP, TSPY1, TSPYL1, TSPYL2, TSPYL4, TSPYL5, TSPYL6, TSSK6, TTF2, TTK, TXN2, TYW5, UBE2A, UBE2B, UBE2D1, UBE2D3, UBE2E1, UBE2H, UBE2N, UBE2T, UBN1, UBR2, UBR5, UBR7, UBTF, UCHL5, UHRF1, UHRF2, UIMC1, UNK, USP11, USP12, USP15, USP16, USP17L2, USP21, USP22, USP3, USP36, USP44, USP46, USP49, USP7, UTY, VDR, VEZF1, VPS72, VRK1, WAC, WDR5, WDR77, WDR82, WSB2, XRCC1, YAF2, YEATS2, YEATS4, YWHAB, YWHAE, YWHAZ, YY1, ZBTB16, ZBTB24, ZBTB33, ZBTB38, ZBTB4, ZBTB7C, ZCWPW1, ZCWPW2, ZFAT, ZFP57, ZGPAT, ZHX1, ZHX2, ZHX3, ZMYM1, ZMYM2, ZMYM3, ZMYM4, ZMYM5, ZMYM6, ZMYND11, ZMYND8, ZNF217, ZNF516, ZNF532, ZNF541, ZNF592, ZNF687, ZNF711, ZNHIT1, ZRANB3, ZZZ3

Column: 41598_2023_46107_MOESM1_ESM.xlsx-table_S1_CRs_and_Immune_Genes-Unnamed_1
Caption: research22. The lists of immune-related genes were downloaded from the InnateDB (https://www.innatedb.com/) and totaling **1**  Supplementary Tables
Genes (953): AAMP, ABCA1, ABCG1, ABL1, ACAP1, ACE2, ACHE, ADAM10, ADAR, ADCY8, ADIPOQ, ADRB2, AGER, AHR, AHSG, AICDA, AIM2, AIMP1, AIP, AIRE, AKAP10, AKNA, AKT1, AMFR, ANGPT1, ANKRD17, ANO6, ANXA1, ANXA2, ANXA4, AP3B1, APCS, APOA1, APOBEC3A, APOBEC3B, APOBEC3G, APOH, AQP3, ARF6, ARG1, ARHGAP15, ARRB2, ASCC3, ATF2, ATF3, ATF4, ATG12, ATG16L1, ATG5, ATG9A, AVP, AZI2, BCAR1, BCL10, BCL2, BCL2A1, BCL3, BDKRB2, BECN1, BGN, BID, BIRC2, BIRC3, BIRC5, BMX, BPIFA1, BST2, BTK, BTN3A1, BTN3A2, BTN3A3, C1QA, C1QB, C1QBP, C1QC, C1R, C1S, C2, C3, C4A, C4B, C4BPA, C4BPB, C5, C5AR1, C5AR2, C6, C7, C8A, C8B, C8G, C9, CACTIN, CALCA, CALCOCO2, CALM1, CAMK2A, CAMKK2, CAMP, CAPRIN1, CARD16, CARD18, CARD6, CARD9, CASP1, CASP10, CASP12, CASP4, CASP6, CASP7, CASP8, CAV1, CBL, CCDC88A, CCL1, CCL17, CCL2, CCL5, CCNA2, CCNT1, CCR3, CCR4, CCR6, CCR7, CD14, CD180, CD1D, CD200, CD209, CD22, CD27, CD274, CD300A, CD300E, CD300LF, CD36, CD37, CD46, CD53, CD5L, CD63, CD8A, CDK6, CDK9, CDKN2A, CEACAM1, CEACAM8, CEBPB, CEBPD, CEBPE, CFB, CFH, CFLAR, CFP, CFTR, CGAS, CHGA, CHUK, CISH, CLEC1B, CLEC4C, CLEC4D, CLEC4E, CLEC6A, CLEC7A, CLEC9A, CLTC, CMA1, CNOT4, CNOT8, CNPY3, COLEC12, COPS5, COPS8, CORO2A, COX5B, CR2, CREB1, CRKL, CRP, CSF2RB, CSK, CTCF, CTLA4, CTNNAL1, CTSB, CTSD, CTSG, CTSH, CTSK, CTSL, CTSS, CXCL10, CXCL11, CXCL12, CXCL14, CXCL2, CXCL8, CXCL9, CXCR1, CXCR2, CXCR3, CXCR4, CYBA, CYBB, CYLD, CYTIP, DAB2IP, DCD, DCN, DDIT3, DDX1, DDX21, DDX3X, DDX41, DDX60L, DEFA1, DEFA3, DEFA4, DEFA5, DEFA6, DEFB1, DEFB103A, DEFB103B, DEFB4B, DHCR24, DHX33, DHX36, DHX58, DHX9, DICER1, DLK1, DMBT1, DNM1L, DOK3, DR1, DUOX1, DUOX2, DUSP1, DUSP10, DUSP16, DYNC2I2, E2F1, ECSIT, EDN1, EFTUD2, EGFR, EGLN2, EGR1, EHMT2, EIF2AK2, EIF4E, ELANE, ELAVL1, ELF1, ELF4, ELMOD2, ELOB, ELOC, ELP2, EPOR, EPS8, ERAP1, ERBIN, ERN1, ETS1, F11, F2R, F2RL1, F2RL2, F2RL3, FADD, FANCC, FBXW5, FCGR1A, FCGR2A, FCN1, FCN2, FCN3, FFAR2, FGF7, FLI1, FOXA2, FOXO3, FPR1, FPR2, FREM1, FSTL1, FXR1, FZD1, G3BP1, GAB1, GAS6, GATA4, GATA6, GBP2, GJA1, GLI1, GLRX, GNAI2, GNAI3, GNB2, GOPC, GP2, GPR33, GPSM1, GRK5, GRN, GSK3B, GSTP1, GZMM, HACE1, HAMP, HAVCR2, HDAC1, HDAC11, HDAC2, HERC5, HIF1A, HIF1AN, HLA-E, HMGB1, HMGB2, HMGB3, HMGN2, HMOX1, HNRNPL, HOXA9, HP, HRAS, HRG, HRH4, HSF1, HSP90AA1, HSP90B1, HSPA14, HSPA1A, HSPBP1, HSPD1, ICAM1, IDO1, IFI16, IFI27, IFI6, IFIH1, IFIT1, IFIT2, IFIT3, IFIT5, IFITM1, IFITM2, IFITM3, IFNA1, IFNA2, IFNAR1, IFNB1, IFNG, IFNGR1, IFNGR2, IFNL1, IFNL2, IFNL3, IFRD1, IGF1, IGF1R, IKBKB, IKBKE, IKBKG, IL10, IL12A, IL12B, IL13, IL13RA1, IL15, IL17A, IL17C, IL17F, IL17RE, IL18, IL18R1, IL19, IL1A, IL1B, IL1R1, IL1R2, IL1RAP, IL1RAPL1, IL2, IL21, IL22, IL22RA2, IL23A, IL27, IL2RB, IL2RG, IL31, IL32, IL33, IL33R, IL36R, IL37, IL4, IL4R, IL6, IL6ST, IL7R, IL9, ILF3, IMPDH2, ING4, INPP5D, INSIG1, IP6K1, IRAK1, IRAK1BP1, IRAK2, IRAK3, IRAK4, IRF1, IRF2, IRF2BP1, IRF3, IRF4, IRF5, IRF6, IRF7, IRF8, IRF9, ISG15, ISG20, ITCH, ITGA3, ITGAM, ITGAV, ITGAX, ITGB1, ITGB2, ITGB3, ITPR1, ITPR3, JAK1, JAK2, JAK3, JAM3, JMJD6, JUN, KAT2B, KCNJ8, KDM1A, KHSRP, KIR3DL2, KITLG, KLK1, KPNA1, LAIR1, LAT, LCN2, LEP, LGALS1, LGALS2, LGALS3, LGALS4, LGALS8, LGALS9, LGMN, LILRA2, LILRA4, LPCAT2, LRRFIP1, LRRFIP2, LRRK2, LST1, LTB4R, LTBR, LY86, LY9, LY96, LYN, MAFB, MALT1, MAP1LC3C, MAP2K1, MAP2K2, MAP2K3, MAP2K4, MAP2K6, MAP2K7, MAP3K1, MAP3K12, MAP3K14, MAP3K3, MAP3K4, MAP3K5, MAP3K7, MAP3K8, MAPK1, MAPK14, MAPK8, MAPK9, MAPKAPK2, MARCHF5, MASP1, MASP2, MAVS, MBL2, MEFV, MFF, MFN1, MFN2, MID1, MID2, MIF, MKNK1, MLST8, MMP12, MMP7, MMP9, MOV10, MRGPRX2, MS4A8, MSR1, MST1R, MTA1, MTOR, MUC1, MUL1, MX1, MX2, MYD88, MYH9, NAIP, NAMPT, NCKAP1L, NEU1, NFAT5, NFATC2, NFATC3, NFATC4, NFE2L2, NFIL3, NFKB1, NFKB2, NFKBIA, NFKBIB, NFKBIE, NFKBIZ, NKIRAS1, NKIRAS2, NLRC3, NLRC4, NLRC5, NLRP1, NLRP10, NLRP11, NLRP12, NLRP13, NLRP14, NLRP2, NLRP3, NLRP4, NLRP5, NLRP6, NLRP7, NLRP8, NLRP9, NLRX1, NOD1, NOD2, NOS2, NOTCH1, NOX1, NOX4, NOXA1, NR1H3, NR1H4, NR3C1, NR4A3, NRAS, NRIP1, NTN1, NUMBL, NUP153, NUP214, NXN, OAS1, OAS2, OAS3, OLFM4, OPTN, ORAI1, OTUB1, OTUB2, OTUD5, OTUD7B, P2RX7, P2RY14, PACSIN1, PARD3, PCBP1, PCBP2, PDCD1, PDCD1LG2, PDE12, PELI1, PELI2, PELI3, PGLYRP1, PGLYRP2, PGLYRP3, PGLYRP4, PIAS1, PIAS2, PIAS3, PIAS4, PIK3AP1, PIK3C3, PIK3CA, PIK3CB, PIK3R1, PIN1, PKLR, PKN1, PLA2G2A, PLA2G4A, PLAUR, PLCG2, PLEC, PLK1, PLSCR1, PLTP, PLXNA4, PMAIP1, PML, POLR2F, PPARG, PPARGC1A, PPARGC1B, PPIA, PPP1CA, PPP1CC, PPP3CA, PPP3R1, PPP4C, PQBP1, PRKACA, PRKCA, PRKCD, PRKCE, PRKDC, PRKN, PRKRA, PRKX, PRMT1, PROCR, PROS1, PRTN3, PSMA7, PSTPIP1, PTAFR, PTCH1, PTEN, PTGES, PTGES2, PTGS2, PTK2, PTK2B, PTMA, PTPN11, PTPN2, PTPN6, PTPRC, PTX3, PURA, PYCARD, RAB11A, RAC1, RAC2, RACK1, RAD21, RAD23A, RAG1, RANBP9, RARRES2, RASGEF1B, RB1, RBCK1, RCAN1, RCOR1, REL, RELA, RELB, REST, RETNLB, RFTN1, RGMB, RGS2, RHBDF2, RICTOR, RIGI, RIPK1, RIPK2, RIPK3, RNASE7, RNASEL, RNF125, RNF135, RNF31, RNF41, RNF5, RORA, RORC, RPL19, RPS19, RPS6KA4, RPS6KA5, RSAD2, RUBCN, RUNX3, RUSC1, RXRA, S100A10, S100A12, S100A8, S100A9, SAMHD1, SARM1, SCAF11, SCAMP5, SCARB1, SCARF1, SCN5A, SDC4, SELE, SELENOK, SEMA3A, SENP2, SERPINB9, SERPINE1, SERPING1, SFTPA2, SFTPD, SH2D1A, SHARPIN, SIAH1, SIAH2, SIGIRR, SIGLEC1, SIGLEC10, SIGLEC11, SIGLEC15, SIGLEC5, SIGLEC6, SIGLEC7, SIGLEC8, SIGLEC9, SIRPA, SIRT1, SIVA1, SKP2, SLAMF1, SLAMF6, SLAMF7, SLAMF8, SLAMF9, SLC15A4, SLC22A3, SLX4, SMAD3, SMAD4, SMAD6, SMAD7, SMARCA2, SMARCA4, SMARCE1, SNAP23, SNCA, SNX27, SOCS1, SOCS2, SOCS3, SOCS5, SOCS6, SPHK1, SPI1, SPINK5, SPON2, SPP1, SQSTM1, SRC, SREBF1, SREBF2, SRXN1, STAP2, STAT1, STAT2, STAT3, STAT4, STAT5A, STAT5B, STAT6, STIM1, STING1, STUB1, SUGT1, SYK, SYP, TAB1, TAB2, TAB3, TANK, TAX1BP1, TBK1, TBKBP1, TCF4, TECPR1, TET2, THBS1, THRB, TICAM1, TIFA, TIPE2, TIRAP, TLR1, TLR10, TLR2, TLR3, TLR4, TLR5, TLR6, TLR7, TLR8, TLR9, TNF, TNFAIP3, TNFRSF12A, TNFRSF13B, TNFRSF18, TNFRSF1A, TNFRSF1B, TNFRSF9, TNFSF10, TNFSF11, TNFSF9, TNIP1, TNIP3, TNK1, TOLLIP, TOMM70, TP53, TP63, TP73, TPP2, TPSB2, TPST1, TRADD, TRAF1, TRAF2, TRAF3, TRAF6, TRAFD1, TRAIP, TRAT1, TREM1, TREM2, TREML2, TRIB2, TRIB3, TRIM13, TRIM14, TRIM15, TRIM21, TRIM22, TRIM23, TRIM24, TRIM25, TRIM26, TRIM27, TRIM28, TRIM32, TRIM36, TRIM37, TRIM38, TRIM42, TRIM45, TRIM47, TRIM49, TRIM5, TRIM50, TRIM55, TRIM56, TRIM58, TRIM6, TRIM60, TRIM61, TRIM62, TRIM63, TRIM65, TRIM66, TRIM67, TRIM7, TRIM71, TRIM8, TRIM9, TRPM2, TRPV2, TSC1, TSC22D3, TUFM, TXNIP, TYK2, TYRO3, UBD, UBE2N, UBE2V2, UBE2W, UBQLN1, UCHL1, UCP2, ULK1, UNC5CL, UNC93B1, USP17L2, USP2, USP4, USP7, VASP, VDR, VEGFA, VEGFC, VENTX, VLDLR, VPS45, WAS, WDR62, WFDC12, WNT2B, WNT3A, WNT9B, XBP1, XDH, XIAP, XRCC5, XRCC6, YJEFN3, YWHAE, YY1, ZBP1, ZBTB16, ZC3H12A, ZC3HAV1, ZFPM1, ZFPM2, ZMYND11

Column: 41598_2023_Article_46107.nxml--Gene
Caption: A risk model was constructed with 7 genes (PPARGC**1**)  Seven IRCR DEGs list and coefficientPPARGC1ADUSP1APOBEC3AAIREHDAC11HMGB2APOBEC3B
Genes (7): AIRE, APOBEC3A, APOBEC3B, DUSP1, HDAC11, HMGB2, PPARGC1A
